Paper: PMC13713387
Source: Rummagene, which extracts columns of genes from supplementary tables. Genes are given as human symbols even where the study used another organism, and not in the table's order.

Column: DataSheet1.pdf-16-Unnamed_0
Genes (6): AR, ATXN2, DAZ1, SOD1, STMN2, USP9X
